Gene lists read by software from the paper's tables and supplementary files (Rummagene). Names were converted to human gene symbols, whatever the organism studied; row order is not kept.

Genes (8): GARIN2 SLC9B1 WBP2NL PLCZ1 RNF17 ROPN1L MORC1 DMRT1
Column: 12862_2019_Article_1575.nxml--Gene
Caption: LD-based test statistics iHS detected several testis-enriched genes under recent positive directional selection (Table **2**)  Human testis-enriched genes under positive selection detected in different human populations and genetic ancestries. Given are the SNPs with the highest iHS values, gene ontology (GO) terms and available QTL information (from the Genotype-Tissue Expression (GTX) database)MORC1SLC9B1Proton transmembrane transport GO:1902600Regulation of intracellular pH GO:0051453Single fertilization GO:0007338Sodium ion transmembrane transport GO:0035725ROPN1LDMRT1PLCZ1RNF17FAM71DWBP2NL

Paper: PMC7020506
